Paper: PMC12134285
Source: Rummagene, which extracts columns of genes from supplementary tables. Genes are given as human symbols even where the study used another organism, and not in the table's order.

Column: 41598_2025_Article_2840.nxml-Table_1-Gene_symbol
Genes (28): AOPEP, CCL2, COPZ1, CXCL10, CXCL8, EBI3, EVL, FOXO1, FOXO3, GAPDH, HMGCR, IL10, IL1B, IL6, MCM7, NDUFAF3, NSRP1, PDCD4, PPARG, RP2, RUNX1, SEMA5A, SLC7A11, SMAD2, SMC4, TNF, VEGFC, WWP2

Column: 41598_2025_2840_MOESM1_ESM.pdf-1-Unnamed_0
Genes (10): ABRACL, GANAB, GFPT2, HDDC2, LSM4, NTN4, RBPJ, SARAF, SEMA5A, ZMAT3

Column: 41598_2025_2840_MOESM1_ESM.pdf-2-Unnamed_0
Genes (10): ABRACL, GFPT2, IFIT2, LSM4, NTN4, RBPJ, SARAF, SEMA5A, SMIM14, ZMAT3
